Paper: PMC9986671 (part 18 of 57)
Source: Rummagene, which extracts columns of genes from supplementary tables. Genes are given as human symbols even where the study used another organism, and not in the table's order.

Column: 41598_2023_30892_MOESM3_ESM.xlsx-GSE5281-Unnamed_1118
Caption: infection (Fig. 1a and Supplementary 1). Pathway Analysis of upregulated genes showed AGE-RAGE and p5**3**  Supplementary Information 3
Genes (13): CACNA1G CACUL1 CENPN LSM1 MMADHC OMA1 PNISR PSMD10 RABGAP1L REV3L RNF13 TIMM13 USP48

Column: 41598_2023_30892_MOESM3_ESM.xlsx-GSE5281-Unnamed_1119
Caption: infection (Fig. 1a and Supplementary 1). Pathway Analysis of upregulated genes showed AGE-RAGE and p5**3**  Supplementary Information 3
Genes (11): CDKN2AIP HSPA14 PSMD12 RITA1 RPS7 SIAH2 TMEM243 TRNAU1AP TSR3 YPEL5 ZNRD2

Column: 41598_2023_30892_MOESM3_ESM.xlsx-GSE5281-Unnamed_1120
Caption: infection (Fig. 1a and Supplementary 1). Pathway Analysis of upregulated genes showed AGE-RAGE and p5**3**  Supplementary Information 3
Genes (12): ARIH1 ATP5PF DHCR24 EBAG9 EXOSC10 HSPA13 MBTD1 NAGPA RBM8A RPS6 SENP2 TMEM245

Column: 41598_2023_30892_MOESM3_ESM.xlsx-GSE5281-Unnamed_1121
Caption: infection (Fig. 1a and Supplementary 1). Pathway Analysis of upregulated genes showed AGE-RAGE and p5**3**  Supplementary Information 3
Genes (12): ATP5PD CCDC88A DUSP14 EGR1 FRYL LSM4 LUC7L2 NCOA2 PGAP4 PRR14L PSMD14 TM9SF4

Column: 41598_2023_30892_MOESM3_ESM.xlsx-GSE5281-Unnamed_1122
Caption: infection (Fig. 1a and Supplementary 1). Pathway Analysis of upregulated genes showed AGE-RAGE and p5**3**  Supplementary Information 3
Genes (13): BRCC3 CCT2 CDKN3 CNOT6 GTF2F1 MCPH1 MORC2 PTBP1 RAB27A SEL1L STAG1 TMEM165 ZSWIM7

Column: 41598_2023_30892_MOESM3_ESM.xlsx-GSE5281-Unnamed_1123
Caption: infection (Fig. 1a and Supplementary 1). Pathway Analysis of upregulated genes showed AGE-RAGE and p5**3**  Supplementary Information 3
Genes (13): AIMP2 ANP32E ATP5PO CHMP5 CNOT1 CTDNEP1 METTL13 MFAP3L RNF139 SEC13 TOR1AIP1 YPEL2 ZSWIM3

Column: 41598_2023_30892_MOESM3_ESM.xlsx-GSE5281-Unnamed_1124
Caption: infection (Fig. 1a and Supplementary 1). Pathway Analysis of upregulated genes showed AGE-RAGE and p5**3**  Supplementary Information 3
Genes (13): ANP32B ATP5F1B CRBN CRTAP ECHDC1 PDCD6IP RHEB RNF138 RPF1 SLC27A1 USP10 WARS1 ZFP41

Column: 41598_2023_30892_MOESM3_ESM.xlsx-GSE5281-Unnamed_1125
Caption: infection (Fig. 1a and Supplementary 1). Pathway Analysis of upregulated genes showed AGE-RAGE and p5**3**  Supplementary Information 3
Genes (13): ANKRD40 ANKRD54 CNOT3 ELAC2 KIF3B LTN1 NOL11 NUDT21 SNX1 STARD3NL TOB2 TRAM1 UBE2B

Column: 41598_2023_30892_MOESM3_ESM.xlsx-GSE5281-Unnamed_1126
Caption: infection (Fig. 1a and Supplementary 1). Pathway Analysis of upregulated genes showed AGE-RAGE and p5**3**  Supplementary Information 3
Genes (11): CALR CAV2 CDK2 CLIC4 COMMD9 FAM204A IWS1 ZBED11 ZFP91 ZNF557 ZNF589

Column: 41598_2023_30892_MOESM3_ESM.xlsx-GSE5281-Unnamed_1127
Caption: infection (Fig. 1a and Supplementary 1). Pathway Analysis of upregulated genes showed AGE-RAGE and p5**3**  Supplementary Information 3
Genes (13): ACAD9 CDK1 CSRNP1 DAZAP1 DUSP28 FDPS NUDT19 RABIF RPL18 RPP40 SNX2 STRN3 TTPAL

Column: 41598_2023_30892_MOESM3_ESM.xlsx-GSE5281-Unnamed_1128
Caption: infection (Fig. 1a and Supplementary 1). Pathway Analysis of upregulated genes showed AGE-RAGE and p5**3**  Supplementary Information 3
Genes (13): CNOT10 ENY2 MIER3 MRPS7 NAT10 REXO2 RNF181 SF3A1 SH3KBP1 TAOK3 U2AF1L4 VTA1 ZNF449

Column: 41598_2023_30892_MOESM3_ESM.xlsx-GSE5281-Unnamed_1129
Caption: infection (Fig. 1a and Supplementary 1). Pathway Analysis of upregulated genes showed AGE-RAGE and p5**3**  Supplementary Information 3
Genes (13): ANKRD16 ATP5F1E BPNT1 ETNK1 FASTKD3 IARS1 NBPF1 NUDCD3 NUDT18 PHF11 RANGAP1 TIMMDC1 TMEM231

Column: 41598_2023_30892_MOESM3_ESM.xlsx-GSE5281-Unnamed_1130
Caption: infection (Fig. 1a and Supplementary 1). Pathway Analysis of upregulated genes showed AGE-RAGE and p5**3**  Supplementary Information 3
Genes (12): AKAP11 BRF2 CLASP1 CSDE1 DHX35 DIPK1B KLHL28 NASP NF2 PTP4A1 SLMAP ZNF446

Column: 41598_2023_30892_MOESM3_ESM.xlsx-GSE5281-Unnamed_1131
Caption: infection (Fig. 1a and Supplementary 1). Pathway Analysis of upregulated genes showed AGE-RAGE and p5**3**  Supplementary Information 3
Genes (13): ERMARD GTF2H1 METTL23 MYL6B NCOA7 NFXL1 PCBP1 RAD9B TAOK1 TCFL5 UBE2S VPS26C ZNF444

Column: 41598_2023_30892_MOESM3_ESM.xlsx-GSE5281-Unnamed_1132
Caption: infection (Fig. 1a and Supplementary 1). Pathway Analysis of upregulated genes showed AGE-RAGE and p5**3**  Supplementary Information 3
Genes (13): BAG4 CRELD1 EIF4G2 ERI2 GTF2H3 KLHL20 NANS NNT PTCD3 PTP4A2 TMEM237 TSR1 ZNF441

Column: 41598_2023_30892_MOESM3_ESM.xlsx-GSE5281-Unnamed_1133
Caption: infection (Fig. 1a and Supplementary 1). Pathway Analysis of upregulated genes showed AGE-RAGE and p5**3**  Supplementary Information 3
Genes (13): ABRAXAS2 ASPH CENPN DHX36 GNB4 HMBOX1 LNP1 RNF13 SPEN SREBF1 TRMT5 ZMYM4 ZNF440

Column: 41598_2023_30892_MOESM3_ESM.xlsx-GSE5281-Unnamed_1134
Caption: infection (Fig. 1a and Supplementary 1). Pathway Analysis of upregulated genes showed AGE-RAGE and p5**3**  Supplementary Information 3
Genes (13): ATMIN BAG1 BNIP3L BRK1 DEGS1 EBAG9 ERI3 KIF13B RFWD3 RWDD1 STX12 TAB3 TENT4A

Column: 41598_2023_30892_MOESM3_ESM.xlsx-GSE5281-Unnamed_1135
Caption: infection (Fig. 1a and Supplementary 1). Pathway Analysis of upregulated genes showed AGE-RAGE and p5**3**  Supplementary Information 3
Genes (13): ANKRD6 CDKL5 DHX38 DTNBP1 MOAP1 PHTF2 PTBP1 RLIM SERGEF SNRPA1 SREBF2 STX18 ZNF451

Column: 41598_2023_30892_MOESM3_ESM.xlsx-GSE5281-Unnamed_1136
Caption: infection (Fig. 1a and Supplementary 1). Pathway Analysis of upregulated genes showed AGE-RAGE and p5**3**  Supplementary Information 3
Genes (13): CISH DUS2 EIF4E2 FAM204A HEATR1 HSPE1 METTL13 NGLY1 RBM28 RNF141 SURF6 TOR1A TSC22D4

Column: 41598_2023_30892_MOESM3_ESM.xlsx-GSE5281-Unnamed_1137
Caption: infection (Fig. 1a and Supplementary 1). Pathway Analysis of upregulated genes showed AGE-RAGE and p5**3**  Supplementary Information 3
Genes (13): ANKRD24 CANX DDX49 EIF1AX IBA57 LAMTOR3 MAPDA NAP1L4 PRMT1 SFT2D2 SIN3A SYMPK ZNF440

Column: 41598_2023_30892_MOESM3_ESM.xlsx-GSE5281-Unnamed_1138
Caption: infection (Fig. 1a and Supplementary 1). Pathway Analysis of upregulated genes showed AGE-RAGE and p5**3**  Supplementary Information 3
Genes (12): CNPY2 LAMTOR5 LSM1 MNT NSD2 REPIN1 SH3YL1 TFEB UFC1 YWHAB ZBED6 ZNF526

Column: 41598_2023_30892_MOESM3_ESM.xlsx-GSE5281-Unnamed_1139
Caption: infection (Fig. 1a and Supplementary 1). Pathway Analysis of upregulated genes showed AGE-RAGE and p5**3**  Supplementary Information 3
Genes (12): AP3M1 CNPY3 DEPDC5 GNPDA2 IL6ST METTL15 MTR PAK1 RBM12 RHOG TOR1B ZNF571

Column: 41598_2023_30892_MOESM3_ESM.xlsx-GSE5281-Unnamed_1140
Caption: infection (Fig. 1a and Supplementary 1). Pathway Analysis of upregulated genes showed AGE-RAGE and p5**3**  Supplementary Information 3
Genes (8): CDC25C EEF1E1 EXOSC9 GET4 METTL17 VCPKMT ZBED5 ZNF430

Column: 41598_2023_30892_MOESM3_ESM.xlsx-GSE5281-Unnamed_1141
Caption: infection (Fig. 1a and Supplementary 1). Pathway Analysis of upregulated genes showed AGE-RAGE and p5**3**  Supplementary Information 3
Genes (10): DDX59 GPX4 HIRIP3 KHDRBS1 LSM3 N4BP1 NME4 POLRMT TGIF2 YEATS4

Column: 41598_2023_30892_MOESM3_ESM.xlsx-GSE5281-Unnamed_1142
Caption: infection (Fig. 1a and Supplementary 1). Pathway Analysis of upregulated genes showed AGE-RAGE and p5**3**  Supplementary Information 3
Genes (11): CAB39 CDC25A CHERP CTSA ELAC2 INO80D NAV1 NCBP1 RBBP4 RHOC SCAND1

Column: 41598_2023_30892_MOESM3_ESM.xlsx-GSE5281-Unnamed_1143
Caption: infection (Fig. 1a and Supplementary 1). Pathway Analysis of upregulated genes showed AGE-RAGE and p5**3**  Supplementary Information 3
Genes (12): ACLY CCT7 CDK9 IRAK4 MAEA MYO9B NCBP2 PUF60 RAD51D SURF1 TXNDC9 ZFP91

Column: 41598_2023_30892_MOESM3_ESM.xlsx-GSE5281-Unnamed_1144
Caption: infection (Fig. 1a and Supplementary 1). Pathway Analysis of upregulated genes showed AGE-RAGE and p5**3**  Supplementary Information 3
Genes (12): APMAP ATP6V1B2 BBS12 BOD1L1 BUD31 CD55 CDK7 KCNAB2 RBBP6 SURF2 TTC4 ZNF436

Column: 41598_2023_30892_MOESM3_ESM.xlsx-GSE5281-Unnamed_1145
Caption: infection (Fig. 1a and Supplementary 1). Pathway Analysis of upregulated genes showed AGE-RAGE and p5**3**  Supplementary Information 3
Genes (11): CCNYL1 CCT5 CDK5 CREM DDX56 FAM20B FNIP1 IL6ST RNF8 SMARCAD1 WNK1

Column: 41598_2023_30892_MOESM3_ESM.xlsx-GSE5281-Unnamed_1146
Caption: infection (Fig. 1a and Supplementary 1). Pathway Analysis of upregulated genes showed AGE-RAGE and p5**3**  Supplementary Information 3
Genes (12): AASDHPPT ASAP1 CHP1 DCAF13 GMPS INTS4 OTUD4 PTP4A1 TBC1D8 WAC ZFP62 ZNF430

Column: 41598_2023_30892_MOESM3_ESM.xlsx-GSE5281-Unnamed_1147
Caption: infection (Fig. 1a and Supplementary 1). Pathway Analysis of upregulated genes showed AGE-RAGE and p5**3**  Supplementary Information 3
Genes (12): ADD2 CCT4 DDX51 DLX1 METTL23 NRF1 PAF1 SPAG9 SRP19 TOR4A ZNF530 ZNF561

Column: 41598_2023_30892_MOESM3_ESM.xlsx-GSE5281-Unnamed_1148
Caption: infection (Fig. 1a and Supplementary 1). Pathway Analysis of upregulated genes showed AGE-RAGE and p5**3**  Supplementary Information 3
Genes (12): AKAP5 BIVM INTS7 LIN7C NARF PEX2 RPL35A TEFM TRA2B TRAF7 TXNDC9 WRAP53

Column: 41598_2023_30892_MOESM3_ESM.xlsx-GSE5281-Unnamed_1149
Caption: infection (Fig. 1a and Supplementary 1). Pathway Analysis of upregulated genes showed AGE-RAGE and p5**3**  Supplementary Information 3
Genes (12): CORO1C CREM CRYM CUL4A DHX29 ICE1 MASTL PBLD RPS7 SFT2D3 TSNAX WRAP73

Column: 41598_2023_30892_MOESM3_ESM.xlsx-GSE5281-Unnamed_1150
Caption: infection (Fig. 1a and Supplementary 1). Pathway Analysis of upregulated genes showed AGE-RAGE and p5**3**  Supplementary Information 3
Genes (11): ANKMY2 EIF1AD FAHD1 HSP90B1 MMUT NPM1 RAD50 RCOR3 RNF13 RP2 UBE3D

Column: 41598_2023_30892_MOESM3_ESM.xlsx-GSE5281-Unnamed_1151
Caption: infection (Fig. 1a and Supplementary 1). Pathway Analysis of upregulated genes showed AGE-RAGE and p5**3**  Supplementary Information 3
Genes (11): CORO1C CUX1 INIP INTS9 KLF5 NHERF1 PEBP1 PPP6C RSPH3 SSX2IP YIPF2

Column: 41598_2023_30892_MOESM3_ESM.xlsx-GSE5281-Unnamed_1152
Caption: infection (Fig. 1a and Supplementary 1). Pathway Analysis of upregulated genes showed AGE-RAGE and p5**3**  Supplementary Information 3
Genes (11): HNRNPDL IMPDH2 INTS8 MYO15B RNF34 RNF41 SART1 TBC1D2 TBL1X UBE3A YIPF3

Column: 41598_2023_30892_MOESM3_ESM.xlsx-GSE5281-Unnamed_1153
Caption: infection (Fig. 1a and Supplementary 1). Pathway Analysis of upregulated genes showed AGE-RAGE and p5**3**  Supplementary Information 3
Genes (12): CCDC124 CTDNEP1 G3BP1 GLS2 KLF9 LMBRD2 MAP4K3 NHERF1 OPA1 OTUD3 RPA2 TMEM260

Column: 41598_2023_30892_MOESM3_ESM.xlsx-GSE5281-Unnamed_1154
Caption: infection (Fig. 1a and Supplementary 1). Pathway Analysis of upregulated genes showed AGE-RAGE and p5**3**  Supplementary Information 3
Genes (11): AP3M2 ARPC5L ESF1 G3BP2 HIF1AN MED30 MIA3 MTSS2 PEX6 RSRC2 YARS2

Column: 41598_2023_30892_MOESM3_ESM.xlsx-GSE5281-Unnamed_1155
Caption: infection (Fig. 1a and Supplementary 1). Pathway Analysis of upregulated genes showed AGE-RAGE and p5**3**  Supplementary Information 3
Genes (12): AP2B1 CFAP57 ENOX2 GPATCH8 HNRNPDL METTL18 NARS1 NHP2 PGK1 RANBP9 RHEBL1 WASL

Column: 41598_2023_30892_MOESM3_ESM.xlsx-GSE5281-Unnamed_1156
Caption: infection (Fig. 1a and Supplementary 1). Pathway Analysis of upregulated genes showed AGE-RAGE and p5**3**  Supplementary Information 3
Genes (12): AKR7A2 AP1S2 EIF4EBP2 ERF G3BP1 METTL17 MMACHC NAA35 NEDD1 PEPD R3HCC1 RBBP4

Column: 41598_2023_30892_MOESM3_ESM.xlsx-GSE5281-Unnamed_1157
Caption: infection (Fig. 1a and Supplementary 1). Pathway Analysis of upregulated genes showed AGE-RAGE and p5**3**  Supplementary Information 3
Genes (12): AP1S1 ATG4B BRIX1 CMSS1 G3BP2 GLYR1 N4BP2L2 PDCD6IP RPP38 RSBN1L TRIP10 TRMT61B

Column: 41598_2023_30892_MOESM3_ESM.xlsx-GSE5281-Unnamed_1158
Caption: infection (Fig. 1a and Supplementary 1). Pathway Analysis of upregulated genes showed AGE-RAGE and p5**3**  Supplementary Information 3
Genes (12): ANKRD17 CDK5RAP3 CLYBL CTNNB1 DPY19L4 EEF1A1 ELAC2 FNIP1 FUS NDUFS1 PGK1 PWP2

Column: 41598_2023_30892_MOESM3_ESM.xlsx-GSE5281-Unnamed_1159
Caption: infection (Fig. 1a and Supplementary 1). Pathway Analysis of upregulated genes showed AGE-RAGE and p5**3**  Supplementary Information 3
Genes (12): BABAM1 CDK5RAP2 EIF4EBP2 ELAC1 ENY2 ESYT1 HPS4 NAA38 PWP1 TMEM256 TRIP13 WASF2

Column: 41598_2023_30892_MOESM3_ESM.xlsx-GSE5281-Unnamed_1160
Caption: infection (Fig. 1a and Supplementary 1). Pathway Analysis of upregulated genes showed AGE-RAGE and p5**3**  Supplementary Information 3
Genes (12): ABHD2 ARPC4 ARV1 DDX11 EAPP GOLGA5 NUCKS1 ODF2 PPIG SPAG7 TARDBP TENT2

Column: 41598_2023_30892_MOESM3_ESM.xlsx-GSE5281-Unnamed_1161
Caption: infection (Fig. 1a and Supplementary 1). Pathway Analysis of upregulated genes showed AGE-RAGE and p5**3**  Supplementary Information 3
Genes (12): AGFG2 ANKRD11 ATG10 DHX15 HPS5 MAD2L1 PLCL1 PPIA RBM22 TMEM120A TMEM141 ZFP91

Column: 41598_2023_30892_MOESM3_ESM.xlsx-GSE5281-Unnamed_1162
Caption: infection (Fig. 1a and Supplementary 1). Pathway Analysis of upregulated genes showed AGE-RAGE and p5**3**  Supplementary Information 3
Genes (12): DCTN6 DPAGT1 KLC1 MCCC2 METTL23 MOB4 REV1 REV3L RNF26 TBC1D19 TMEM147 ZNF419

Column: 41598_2023_30892_MOESM3_ESM.xlsx-GSE5281-Unnamed_1163
Caption: infection (Fig. 1a and Supplementary 1). Pathway Analysis of upregulated genes showed AGE-RAGE and p5**3**  Supplementary Information 3
Genes (11): ARPC2 DCLRE1A DDX27 DIABLO GTF2E1 GTPBP8 MCCC1 SEMA4F TRAF7 ZNF416 ZNRD2

Column: 41598_2023_30892_MOESM3_ESM.xlsx-GSE5281-Unnamed_1164
Caption: infection (Fig. 1a and Supplementary 1). Pathway Analysis of upregulated genes showed AGE-RAGE and p5**3**  Supplementary Information 3
Genes (11): ATG12 BOLA1 CNTROB DBR1 NAA20 NACA PDE8A PNRC2 QSOX2 RLF WRAP73

Column: 41598_2023_30892_MOESM3_ESM.xlsx-GSE5281-Unnamed_1165
Caption: infection (Fig. 1a and Supplementary 1). Pathway Analysis of upregulated genes showed AGE-RAGE and p5**3**  Supplementary Information 3
Genes (12): ACO2 ADPRH GOSR2 JADE1 KLF7 PDIA3 RECQL SKIL SNRPA1 TMEM242 VMA22 ZNF414

Column: 41598_2023_30892_MOESM3_ESM.xlsx-GSE5281-Unnamed_1166
Caption: infection (Fig. 1a and Supplementary 1). Pathway Analysis of upregulated genes showed AGE-RAGE and p5**3**  Supplementary Information 3
Genes (11): APLP2 JMJD6 KLF6 NCOA3 NUMA1 PARN TMEM245 WBP1L WDTC1 ZNF398 ZNF512

Column: 41598_2023_30892_MOESM3_ESM.xlsx-GSE5281-Unnamed_1167
Caption: infection (Fig. 1a and Supplementary 1). Pathway Analysis of upregulated genes showed AGE-RAGE and p5**3**  Supplementary Information 3
Genes (12): ACO2 ANAPC13 BTN2A2 CSTF2T DOP1A EIF4E2 KLF5 RGS5 SNAP23 TSC1 YARS1 ZFR

Column: 41598_2023_30892_MOESM3_ESM.xlsx-GSE5281-Unnamed_1168
Caption: infection (Fig. 1a and Supplementary 1). Pathway Analysis of upregulated genes showed AGE-RAGE and p5**3**  Supplementary Information 3
Genes (12): AKAP8L CCND2 CLN3 COX7A2L KCTD2 KLF9 MRPS2 NIT1 SEH1L SFT2D1 TOR1B UBE2H

Column: 41598_2023_30892_MOESM3_ESM.xlsx-GSE5281-Unnamed_1169
Caption: infection (Fig. 1a and Supplementary 1). Pathway Analysis of upregulated genes showed AGE-RAGE and p5**3**  Supplementary Information 3
Genes (9): CTBP1 FAM174A LSM3 OGT POLR1H RRAGC TAF1D TBL1XR1 UBE2I

Column: 41598_2023_30892_MOESM3_ESM.xlsx-GSE5281-Unnamed_1170
Caption: infection (Fig. 1a and Supplementary 1). Pathway Analysis of upregulated genes showed AGE-RAGE and p5**3**  Supplementary Information 3
Genes (12): BET1 BRD10 CNOT7 COMMD1 GGH GTF2A2 PDE12 PPP6R3 RMND1 RNPC3 SNIP1 TAF1C

Column: 41598_2023_30892_MOESM3_ESM.xlsx-GSE5281-Unnamed_1171
Caption: infection (Fig. 1a and Supplementary 1). Pathway Analysis of upregulated genes showed AGE-RAGE and p5**3**  Supplementary Information 3
Genes (12): AKAP8L ANAPC10 BANF1 BMS1 CNOT1 ELMO2 GLTP KIF22 SMARCD2 SMIM12 TMEM230 XRN2

Column: 41598_2023_30892_MOESM3_ESM.xlsx-GSE5281-Unnamed_1172
Caption: infection (Fig. 1a and Supplementary 1). Pathway Analysis of upregulated genes showed AGE-RAGE and p5**3**  Supplementary Information 3
Genes (12): ANAPC11 ARL6IP1 CDC73 COA8 EIF5B GUF1 MRPS7 RAI14 RHEB RPE SLC30A6 UBE2W

Column: 41598_2023_30892_MOESM3_ESM.xlsx-GSE5281-Unnamed_1173
Caption: infection (Fig. 1a and Supplementary 1). Pathway Analysis of upregulated genes showed AGE-RAGE and p5**3**  Supplementary Information 3
Genes (12): ACTR2 BTF3L4 CHURC1 DPCD GDE1 LDHB POLR1H SERINC1 TPRA1 UBE2S VDAC2 ZFX

Column: 41598_2023_30892_MOESM3_ESM.xlsx-GSE5281-Unnamed_1174
Caption: infection (Fig. 1a and Supplementary 1). Pathway Analysis of upregulated genes showed AGE-RAGE and p5**3**  Supplementary Information 3
Genes (11): ACP2 CCT6B DNAJC22 IARS1 LDHA MRPS5 SMIM15 SSU72 TAF10 TMEM237 TTLL11

Column: 41598_2023_30892_MOESM3_ESM.xlsx-GSE5281-Unnamed_1175
Caption: infection (Fig. 1a and Supplementary 1). Pathway Analysis of upregulated genes showed AGE-RAGE and p5**3**  Supplementary Information 3
Genes (12): ACP1 APAF1 ATP2B4 CUTA GNB2 IMMP1L NF2 NTHL1 RBBP4 RUNDC3A SAP130 ZFP36L2

Column: 41598_2023_30892_MOESM3_ESM.xlsx-GSE5281-Unnamed_1176
Caption: infection (Fig. 1a and Supplementary 1). Pathway Analysis of upregulated genes showed AGE-RAGE and p5**3**  Supplementary Information 3
Genes (11): ACTR3 ATRX CEP70 HABP4 MRPS9 PNKD PUF60 SERINC3 SUPT7L TBCEL ZFP36L1

Column: 41598_2023_30892_MOESM3_ESM.xlsx-GSE5281-Unnamed_1177
Caption: infection (Fig. 1a and Supplementary 1). Pathway Analysis of upregulated genes showed AGE-RAGE and p5**3**  Supplementary Information 3
Genes (11): AHSA1 CSDE1 DPF3 EIF5A HNRNPUL1 MCMBP RNF187 SNRPB2 SPATA33 TMEM123 UBE2N

Column: 41598_2023_30892_MOESM3_ESM.xlsx-GSE5281-Unnamed_1178
Caption: infection (Fig. 1a and Supplementary 1). Pathway Analysis of upregulated genes showed AGE-RAGE and p5**3**  Supplementary Information 3
Genes (12): ARHGAP21 ATPSCKMT B2M CALCOCO2 CRELD2 DCAF10 DEGS1 HMOX2 SMIM14 SYF2 TAF7 UQCC5

Column: 41598_2023_30892_MOESM3_ESM.xlsx-GSE5281-Unnamed_1179
Caption: infection (Fig. 1a and Supplementary 1). Pathway Analysis of upregulated genes showed AGE-RAGE and p5**3**  Supplementary Information 3
Genes (12): CCDC174 DOT1L EIF5A2 EIF5B GLUL HNRNPUL2 PPP6C PRELID1 PRPS1 TCF3 TMEM127 WASF1

Column: 41598_2023_30892_MOESM3_ESM.xlsx-GSE5281-Unnamed_1180
Caption: infection (Fig. 1a and Supplementary 1). Pathway Analysis of upregulated genes showed AGE-RAGE and p5**3**  Supplementary Information 3
Genes (12): ACTR2 CASKIN2 METTL13 MZF1 NFATC3 NLN PBXIP1 RBM45 SOX4 UBE2K UGGT1 XIAP

Column: 41598_2023_30892_MOESM3_ESM.xlsx-GSE5281-Unnamed_1181
Caption: infection (Fig. 1a and Supplementary 1). Pathway Analysis of upregulated genes showed AGE-RAGE and p5**3**  Supplementary Information 3
Genes (10): AGFG2 DCAF13 DGUOK FOXRED1 IBA57 IRF2BP1 MYH10 RPL26L1 SLC35E2B SMIM13

Column: 41598_2023_30892_MOESM3_ESM.xlsx-GSE5281-Unnamed_1182
Caption: infection (Fig. 1a and Supplementary 1). Pathway Analysis of upregulated genes showed AGE-RAGE and p5**3**  Supplementary Information 3
Genes (12): ARL6IP6 EXOSC7 FAM50B GALK2 METTL15 ODAD3 PTDSS2 RMDN3 RNF25 SMIM15 SMURF1 TSPAN31

Column: 41598_2023_30892_MOESM3_ESM.xlsx-GSE5281-Unnamed_1183
Caption: infection (Fig. 1a and Supplementary 1). Pathway Analysis of upregulated genes showed AGE-RAGE and p5**3**  Supplementary Information 3
Genes (12): ALYREF CCDC85C COMMD10 CUL4A EXOSC5 HP1BP3 IRF2BP2 KLHL18 MCCC2 PTDSS1 TAF1 TAPT1

Column: 41598_2023_30892_MOESM3_ESM.xlsx-GSE5281-Unnamed_1184
Caption: infection (Fig. 1a and Supplementary 1). Pathway Analysis of upregulated genes showed AGE-RAGE and p5**3**  Supplementary Information 3
Genes (11): ASPSCR1 KCNAB2 MNT NR1D2 NUP37 PFKM PHKG2 SLC11A2 SMIM19 VPS8 YTHDC1

Column: 41598_2023_30892_MOESM3_ESM.xlsx-GSE5281-Unnamed_1185
Caption: infection (Fig. 1a and Supplementary 1). Pathway Analysis of upregulated genes showed AGE-RAGE and p5**3**  Supplementary Information 3
Genes (12): ATRX CCT6B DPH5 EXOSC4 FYN GET4 MCCC1 NR1D1 RANGAP1 RPL3 TBCC YTHDC2

Column: 41598_2023_30892_MOESM3_ESM.xlsx-GSE5281-Unnamed_1186
Caption: infection (Fig. 1a and Supplementary 1). Pathway Analysis of upregulated genes showed AGE-RAGE and p5**3**  Supplementary Information 3
Genes (12): ACTR8 DCAKD DNAJC14 EIF4E GOLGA3 HNRNPL KLHL12 MAP4 PATL1 PGRMC2 RECQL ZNF174

Column: 41598_2023_30892_MOESM3_ESM.xlsx-GSE5281-Unnamed_1187
Caption: infection (Fig. 1a and Supplementary 1). Pathway Analysis of upregulated genes showed AGE-RAGE and p5**3**  Supplementary Information 3
Genes (12): ADI1 EPN1 HNRNPA0 MTURN PTP4A1 RPF2 RPL32 SAMM50 SMAD6 TMBIM4 TRAP1 ZNF606

Column: 41598_2023_30892_MOESM3_ESM.xlsx-GSE5281-Unnamed_1188
Caption: infection (Fig. 1a and Supplementary 1). Pathway Analysis of upregulated genes showed AGE-RAGE and p5**3**  Supplementary Information 3
Genes (12): EXOSC9 HNRNPA3 JMJD6 METTL23 NUS1 RER1 RPL31 SMAD5 SYF2 TOLLIP TOR1AIP1 ZFPL1

Column: 41598_2023_30892_MOESM3_ESM.xlsx-GSE5281-Unnamed_1189
Caption: infection (Fig. 1a and Supplementary 1). Pathway Analysis of upregulated genes showed AGE-RAGE and p5**3**  Supplementary Information 3
Genes (12): ALS2 AQR AZIN1 DALRD3 DCAF5 HNRNPD PCDH9 RPF1 RRAGC SCAND1 SIAH2 SNAP47

Column: 41598_2023_30892_MOESM3_ESM.xlsx-GSE5281-Unnamed_1190
Caption: infection (Fig. 1a and Supplementary 1). Pathway Analysis of upregulated genes showed AGE-RAGE and p5**3**  Supplementary Information 3
Genes (12): CRYZL1 DCAF4 EXOSC3 FDPS FEM1A KNOP1 MRPS18A NMRAL1 PPT1 RAP1GDS1 ROCK1 TENT4A

Column: 41598_2023_30892_MOESM3_ESM.xlsx-GSE5281-Unnamed_1191
Caption: infection (Fig. 1a and Supplementary 1). Pathway Analysis of upregulated genes showed AGE-RAGE and p5**3**  Supplementary Information 3
Genes (11): CEP83 DLG1 HEATR6 MID1IP1 MRPS18C PHF12 RCHY1 RNF8 RPL6 SMARCD2 WDPCP

Column: 41598_2023_30892_MOESM3_ESM.xlsx-GSE5281-Unnamed_1192
Caption: infection (Fig. 1a and Supplementary 1). Pathway Analysis of upregulated genes showed AGE-RAGE and p5**3**  Supplementary Information 3
Genes (12): CDC42 EXOSC2 FZR1 HNRNPAB JMJD6 KTI12 MAVS MESP1 RNF7 RTTN TTLL11 VTA1

Column: 41598_2023_30892_MOESM3_ESM.xlsx-GSE5281-Unnamed_1193
Caption: infection (Fig. 1a and Supplementary 1). Pathway Analysis of upregulated genes showed AGE-RAGE and p5**3**  Supplementary Information 3
Genes (12): CCDC85B CUTA FER HIRIP3 KLHL20 MYO19 PAK2 PDE12 PHF1 PIP4K2C PPOX STAM

Column: 41598_2023_30892_MOESM3_ESM.xlsx-GSE5281-Unnamed_1194
Caption: infection (Fig. 1a and Supplementary 1). Pathway Analysis of upregulated genes showed AGE-RAGE and p5**3**  Supplementary Information 3
Genes (11): DLG5 EIF3M EXOSC1 GNG3 JUNB PHKG2 RBBP6 TIMM10B UQCC5 WASHC4 XRN2

Column: 41598_2023_30892_MOESM3_ESM.xlsx-GSE5281-Unnamed_1195
Caption: infection (Fig. 1a and Supplementary 1). Pathway Analysis of upregulated genes showed AGE-RAGE and p5**3**  Supplementary Information 3
Genes (12): ACADSB AFG1L CSAD EIF5A2 FEM1C GCLC IER2 POC1B-GALNT4 SNRPB2 TEFM TMEM203 TSPAN13

Column: 41598_2023_30892_MOESM3_ESM.xlsx-GSE5281-Unnamed_1196
Caption: infection (Fig. 1a and Supplementary 1). Pathway Analysis of upregulated genes showed AGE-RAGE and p5**3**  Supplementary Information 3
Genes (12): ACBD3 DCAF13 EIF3F EIF4E ISY1-RAB43 KRI1 MKNK1 NLK PAK4 PHF14 UBAC1 WDPCP

Column: 41598_2023_30892_MOESM3_ESM.xlsx-GSE5281-Unnamed_1197
Caption: infection (Fig. 1a and Supplementary 1). Pathway Analysis of upregulated genes showed AGE-RAGE and p5**3**  Supplementary Information 3
Genes (12): ACOT8 AIFM2 AURKAIP1 CCT6A EIF3D EIF4B NFKBIE NPM1 SMIM7 SPAG9 TAB3 TRA2B

Column: 41598_2023_30892_MOESM3_ESM.xlsx-GSE5281-Unnamed_1198
Caption: infection (Fig. 1a and Supplementary 1). Pathway Analysis of upregulated genes showed AGE-RAGE and p5**3**  Supplementary Information 3
Genes (12): CBLL1 CCDC88C CEP68 CYCS DPH3 HNRNPA0 MKNK2 NFKBID NHLRC3 NUDT2 RNF26 YIPF2

Column: 41598_2023_30892_MOESM3_ESM.xlsx-GSE5281-Unnamed_1199
Caption: infection (Fig. 1a and Supplementary 1). Pathway Analysis of upregulated genes showed AGE-RAGE and p5**3**  Supplementary Information 3
Genes (12): ACTB CREBRF DOCK6 GADD45GIP1 LSM14A MAP4 PIH1D1 PTPN11 SMIM7 TEAD4 TRA2A YIPF3

Column: 41598_2023_30892_MOESM3_ESM.xlsx-GSE5281-Unnamed_1200
Caption: infection (Fig. 1a and Supplementary 1). Pathway Analysis of upregulated genes showed AGE-RAGE and p5**3**  Supplementary Information 3
Genes (10): ANP32B CDC20 CUL4A DGUOK GSK3B H3C2 HNRNPA3 TERF1 USP32 ZNF160

Column: 41598_2023_30892_MOESM3_ESM.xlsx-GSE5281-Unnamed_1201
Caption: infection (Fig. 1a and Supplementary 1). Pathway Analysis of upregulated genes showed AGE-RAGE and p5**3**  Supplementary Information 3
Genes (11): ALDH18A1 C1GALT1C1 DPH3 FEM1A IMPDH2 MED8 QTMAN RBM28 RPA2 SCAI TMEM208

Column: 41598_2023_30892_MOESM3_ESM.xlsx-GSE5281-Unnamed_1202
Caption: infection (Fig. 1a and Supplementary 1). Pathway Analysis of upregulated genes showed AGE-RAGE and p5**3**  Supplementary Information 3
Genes (12): AEBP2 CC2D1A CDC23 FEM1B KLF9 MED6 RBM25 SENP6 SS18L2 TMEM209 TRMT1L UBE2G1

Column: 41598_2023_30892_MOESM3_ESM.xlsx-GSE5281-Unnamed_1203
Caption: infection (Fig. 1a and Supplementary 1). Pathway Analysis of upregulated genes showed AGE-RAGE and p5**3**  Supplementary Information 3
Genes (10): ATR BANP CDC5L CEP63 PRR7 RAB39A RPP14 RSRC2 SNRPD2 ZC3H7B

Column: 41598_2023_30892_MOESM3_ESM.xlsx-GSE5281-Unnamed_1204
Caption: infection (Fig. 1a and Supplementary 1). Pathway Analysis of upregulated genes showed AGE-RAGE and p5**3**  Supplementary Information 3
Genes (12): AP2B1 ARFGEF2 CDC123 CFAP184 CYP4V2 DAZAP1 DDX49 FIS1 HNRNPAB MED7 MMACHC ZWINT

Column: 41598_2023_30892_MOESM3_ESM.xlsx-GSE5281-Unnamed_1205
Caption: infection (Fig. 1a and Supplementary 1). Pathway Analysis of upregulated genes showed AGE-RAGE and p5**3**  Supplementary Information 3
Genes (12): BIN3 FEN1 MANF MEIG1 MYO19 NLE1 POLG RBM26 RSPH3 SGMS1 SNRPD3 TRMT61B

Column: 41598_2023_30892_MOESM3_ESM.xlsx-GSE5281-Unnamed_1206
Caption: infection (Fig. 1a and Supplementary 1). Pathway Analysis of upregulated genes showed AGE-RAGE and p5**3**  Supplementary Information 3
Genes (12): APOLD1 ATP6V1E1 BET1 CCT6A CKAP2 CLPP DDX46 DPY19L4 FASTKD2 HNRNPU KNOP1 MCM3AP

Column: 41598_2023_30892_MOESM3_ESM.xlsx-GSE5281-Unnamed_1207
Caption: infection (Fig. 1a and Supplementary 1). Pathway Analysis of upregulated genes showed AGE-RAGE and p5**3**  Supplementary Information 3
Genes (12): ARAP1 CIRBP EIF3M FASTKD3 GDE1 GPATCH3 NCEH1 PRKCSH PRXL2B UBAC1 YIPF6 YME1L1

Column: 41598_2023_30892_MOESM3_ESM.xlsx-GSE5281-Unnamed_1208
Caption: infection (Fig. 1a and Supplementary 1). Pathway Analysis of upregulated genes showed AGE-RAGE and p5**3**  Supplementary Information 3
Genes (12): ARID1B DDX42 EPCAM FAF1 GOLGB1 MANF NAGK PHB2 PWP1 RPL29 TALDO1 TARDBP

Column: 41598_2023_30892_MOESM3_ESM.xlsx-GSE5281-Unnamed_1209
Caption: infection (Fig. 1a and Supplementary 1). Pathway Analysis of upregulated genes showed AGE-RAGE and p5**3**  Supplementary Information 3
Genes (12): ALG10B ALG3 ANP32E CCT6B EIF3L GOLGB1 GPATCH8 HILPDA KLF16 NSD1 PSIP1 SPC24

Column: 41598_2023_30892_MOESM3_ESM.xlsx-GSE5281-Unnamed_1210
Caption: infection (Fig. 1a and Supplementary 1). Pathway Analysis of upregulated genes showed AGE-RAGE and p5**3**  Supplementary Information 3
Genes (12): CREBRF CSPP1 DPAGT1 EIF3J GDI2 GOLGA5 MFSD11 TGFBR1 TRIAP1 TYW2 UBA52 ZNF341

Column: 41598_2023_30892_MOESM3_ESM.xlsx-GSE5281-Unnamed_1211
Caption: infection (Fig. 1a and Supplementary 1). Pathway Analysis of upregulated genes showed AGE-RAGE and p5**3**  Supplementary Information 3
Genes (12): AFF4 CCDC167 CDK5RAP1 EIF3G FAM76A ITGB1BP1 OLA1 RPN2 TMCC2 TRMT13 YTHDF1 ZFPL1

Column: 41598_2023_30892_MOESM3_ESM.xlsx-GSE5281-Unnamed_1212
Caption: infection (Fig. 1a and Supplementary 1). Pathway Analysis of upregulated genes showed AGE-RAGE and p5**3**  Supplementary Information 3
Genes (12): B2M CDK5RAP3 CHMP6 CORO7 DCLRE1A EIF3H MAPKAP1 NUMBL TRMT11 TSLIG1 YTHDF2 YWHAH

Column: 41598_2023_30892_MOESM3_ESM.xlsx-GSE5281-Unnamed_1213
Caption: infection (Fig. 1a and Supplementary 1). Pathway Analysis of upregulated genes showed AGE-RAGE and p5**3**  Supplementary Information 3
Genes (12): ARL6IP6 ATXN7L3B B4GALT5 CDS2 CUTC EIF3E EPB41L4B GGNBP2 GSR GTPBP1 MPI UTP15

Column: 41598_2023_30892_MOESM3_ESM.xlsx-GSE5281-Unnamed_1214
Caption: infection (Fig. 1a and Supplementary 1). Pathway Analysis of upregulated genes showed AGE-RAGE and p5**3**  Supplementary Information 3
Genes (10): ABT1 ATG12 BCCIP EIF3D EPAS1 GNPNAT1 INVS RBM17 SCAF4 USP10

Column: 41598_2023_30892_MOESM3_ESM.xlsx-GSE5281-Unnamed_1215
Caption: infection (Fig. 1a and Supplementary 1). Pathway Analysis of upregulated genes showed AGE-RAGE and p5**3**  Supplementary Information 3
Genes (12): AQR ATP6V0B DAZAP2 DDX59 EIF3A EPB41 FEN1 GTPBP3 JADE1 PPP3R1 USP12 ZNF33B
